Paper: PMC8312448
Source: Rummagene, which extracts columns of genes from supplementary tables. Genes are given as human symbols even where the study used another organism, and not in the table's order.

Column: aging-13-203242-s001.docx-0-id
Caption: 1B. We have placed the details of the top 100 differentially expressed genes in **Supplementary Table 1**
Genes (91): C10orf71 ACHE CLIC5 HHATL ATP2A1 MYH6 COQ8A JPH2 TRIM7 CAMK2B IDI2 KLHL34 ACTN3 EPM2A SCN4A PLIN4 FEM1A OBSCN RPL3L PLCD4 PGAM2 PCNT ITGB1BP2 CASQ1 LSMEM1 SMTNL1 MYO18B CTNNA3 ABRA USP2 FSD2 SYPL2 SLC25A34 NDRG2 KIF1C TPM3 GMPR KLHL31 FBP2 MSS51 CACNA1S SRL UCP3 MYL3 SMCO1 ALPK3 PYGM PRKAG3 ASB2 MYOM3 ENO3 TRDN RNF157 LDB3 P2RY2 PABPC3 TMEM52 SMYD1 ASB10 PPP1R3A TMEM182 VGLL2 LRRC39 FABP3 DYNLL1 LMOD3 TRIM54 PTGES3L PPDPFL GLCE NRAP KLHL40 LRRC20 COX6A2 ADSS1 TCAP ATP1B4 EEF1A1 FBXO40 MYH7 ASB8 TAL2 MYLK2 RTN2 MRLN TPI1 TXLNB SLC25A4 RNF123 CAV3 DHRS7C
